Gene lists read by software from the paper's tables and supplementary files (Rummagene). Names were converted to human gene symbols, whatever the organism studied; row order is not kept.

Genes (5): BAG6 C6orf47 CLIC1 GPANK1 PRB3
Column: 41598_2025_Article_34857.nxml-Table_4-Points

Paper: PMC12886993
